Paper: PMC13683370 (part 2 of 2)
Gene lists read by software from the paper's tables and supplementary files (Rummagene). Names were converted to human gene symbols, whatever the organism studied; row order is not kept.

Column: 41467_2026_77830_MOESM5_ESM.xlsx-ZIKV-ZIKV_MFP_vs_Ooi_et_al_Common_hits_239
Genes (236): FMR1, MYH9, SF3B1, DDX21, DDX19A, TUBB4B, DDX17, U2AF2, LRRC59, DYNC1H1, CAPRIN1, YTHDF2, EIF4A1, HSPA5, AQR, PDIA3, NXF1, PUM2, EIF4G2, PABPC4, SF3B3, TIAL1, GANAB, EIF4B, KIF5B, QKI, FAM120A, COPB1, TARDBP, SF3A1, EIF5B, GPI, EEF1A1, IGF2BP3, FIP1L1, FXR1, G3BP2, TRIM28, POLR2B, RPS9, SNRPD1, SUPT5H, SUPT16H, CPSF6, LSM12, HNRNPH3, SMC1A, PDCD6IP, UPF1, CELF1, IPO5, DDX6, EIF3D, RBM14, RPS13, TOP2A, SNRNP70, TMPO, DDX46, G3BP1, TNPO3, FUBP3, SMC3, PTBP3, PFN1, PTBP1, PDIA6, RBMX, STRAP, CANX, EIF3F, CSE1L, EIF2S1, XRCC6, TSLIG3A, HNRNPU, HNRNPH2, DDX1, RAN, YLPM1, SFPQ, RBM47, RPS3A, PARP1, DDX39B, EIF3B, RPS14, VCL, DHX15, RBMS1, HNRNPK, AARS1, STT3A, ILF3, LIN28B, XPO1, EIF3CL, RPS18, RPS10, RPN2, FSCN1, MCM2, EIF4A3, KHDRBS1, HNRNPF, COPB2, USP10, NONO, SMARCA5, CCAR1, HNRNPA0, EIF3G, MCM7, CPNE1, EIF4G1, ATIC, TIA1, RBM4, SNRNP200, PGAM1, HNRNPA1, SF3A3, DDOST, POLDIP3, EIF3L, NUDT21, RBM12, LARP4, CDC5L, RAVER1, RAB1B, VARS1, SRRT, CSTF3, RPA1, RAB7A, IGF2BP1, PRPF40A, PUF60, TUBA1B, PSPC1, DHX9, MCM5, PABPN1, ATP1A1, SF3B2, ACLY, TKT, HNRNPA3, LDHA, KPNA2, SEC22B, RPL10, RPS4X, MCM4, CPSF1, FLNA, CPSF7, DDX3X, SNRPA, RPSA, HDLBP, VCP, DAZAP1, RACK1, TNPO1, GIGYF2, PPIB, HNRNPC, HNRNPL, HSPA1B, HNRNPR, HNRNPM, CPSF2, U2SURP, PPP1CA, AKAP8, EPRS1, XRN2, COPG1, CDK1, SND1, XRCC5, PABPC1, RBM25, ETF1, SNRPN, HNRNPUL1, HNRNPH1, PRPF8, PDIA4, TLN1, SEC61B, ABCF1, UBAP2, POR, RPN1, SMU1, EEF2, RUVBL2, CCT7, LSM14A, SRRM2, HNRNPA2B1, PCBP2, DDX5, SSB, RTCB, EFTUD2, MCM3, SCFD1, RPL8, CCAR2, UGGT1, SEC24C, ELAVL1, EZR, PRPF19, RPS7, NAP1L1, MATR3, MCM6, RAB1A, CHD4, PRDX6, AHCY, RPS2, TJP2, UBAP2L, EDC4, CTPS1, RBM39, RPS3, MYH10, SON, TCERG1

Column: 41467_2026_77830_MOESM5_ESM.xlsx-ZIKV-ZIKV_MFP_vs_Ooi_et_al_Common_hits_71
Genes (70): EIF3A, SRSF7, HNRNPH1, PABPC1, DAZAP1, HNRNPA2B1, SF3B3, UBAP2L, TNPO1, SF3B1, YLPM1, FUS, NONO, CAPRIN1, SAFB, AKAP8, TJP2, SF1, RBMX, SF3B2, PRRC2C, HNRNPA1, SFPQ, TRIM28, TUBB4B, FUBP3, FAM120A, HNRNPM, HNRNPH3, XRN2, MYH9, EEF1A1, PCBP2, HNRNPF, UBAP2, SRSF1, RBM14, MATR3, U2SURP, G3BP1, THRAP3, TOP2A, HNRNPU, TUBA1B, RAB1A, KPNA2, RUVBL2, PRRC2A, FXR1, GIGYF2, SRSF3, DDX3X, RTCB, HSPA5, SRSF6, PRPF19, KPNB1, RPL24, DHX9, BCLAF1, TRIM71, ATXN2L, CTPS1, PDIA6, DDX5, HNRNPK, WDR33, NPM1, EWSR1, HNRNPA3

Column: 41467_2026_77830_MOESM5_ESM.xlsx-ZIKV-ZIKV_MFP_vs_vs_ZIKV_M_vs_Ooi_et_al_common_hits_51
Genes (51): DHX9, HSPA5, DAZAP1, FXR1, PDIA6, PABPC1, TUBA1B, HNRNPU, UBAP2, RUVBL2, SF3B2, HNRNPK, TOP2A, CAPRIN1, EEF1A1, RTCB, HNRNPF, HNRNPM, TNPO1, U2SURP, PRPF19, MATR3, NONO, GIGYF2, AKAP8, YLPM1, HNRNPA1, KPNA2, TRIM28, UBAP2L, TJP2, HNRNPH1, SFPQ, TUBB4B, HNRNPA2B1, HNRNPA3, DDX5, RBM14, DDX3X, FAM120A, RBMX, SF3B1, XRN2, HNRNPH3, RAB1A, PCBP2, SF3B3, MYH9, FUBP3, G3BP1, CTPS1

Column: 41467_2026_77830_MOESM5_ESM.xlsx-CHIKV-2025_CHIKV-MFP_U2OS_271
Genes (268): CKAP4, MATR3, ARHGEF2, TNRC6B, HNRNPM, MDC1, UBAP2, RIOX1, CBX3, COPB1, NOTCH2, LIG1, EIF3A, VDAC2, RPL24, DNAJA3, SCRIB, PGRMC1, EIF4A1, RPS24, WDR33, KPNB1, WBP4, LARP4, BRK1, NUFIP2, YLPM1, NCOR2, ARID2, SLC25A3, MISP, POGZ, MYEF2, DBR1, VAT1, MRPL43, WAC, IDH3A, HSPA1B, PDCD11, NDUFS8, LOXL4, ACTN1, H2AC4, PC, CTNND1, SON, PPP1R13L, SS18, ZMYM3, LAMTOR1, APMAP, P4HA1, SEPTIN9, NUP98, CLTA, SRSF5, PRPF19, PPP1R10, CSTF1, GIMAP8, LMNB1, TOR1AIP1, PSMC4, RPL38, MOGS, TCF12, IKBIP, POLR2A, ARID1B, NUDC, CALR, TUBB6, AP2M1, VAPA, HADHB, MCRIP1, EPRS1, SMARCA4, RNF20, SEC31A, ZNF638, KRT75, KRT5, NUP54, TUBB4B, PHB2, H3C1, BCL9L, SMC1A, RRBP1, HSPB8, TPD52L2, RUNX1, TFG, PCF11, FAM120A, SIPA1L1, PRRC2C, TUBB2A, RUVBL2, PML, TLN1, RARS1, KRT18, DDX5, HNRNPU, MTA2, HNRNPUL1, TMX1, FBL, HDAC2, ADAR, RHOC, MCM5, CANX, CCN1, TUBA1C, LSM12, HSD17B4, MKI67, RAB11B, DPY30, DNAJA1, RPN1, KTN1, LRPPRC, NES, KHDRBS1, TUBB8, UBAP2L, GPC1, RUNX2, FLNB, HADHA, RNF40, RAB10, TOP2B, ILF2, TSLIG3A, CD44, ITGA3, RPL23, DDX3X, FLNC, METTL21A, WIZ, ASPH, RBM17, PSMD2, TRRAP, CENPT, NUP85, PHGDH, CCT6A, CLPX, CHRAC1, DDX17, EPB41L2, SMARCC2, SLC25A5, MAGED2, DHX9, PLEC, TMPO, SLTM, PSMD1, ZNF462, AATF, RBM25, SRPRB, TCF20, IRF2BPL, TUBB, RUVBL1, TUBA3D, PLEKHA5, WWTR1, BUB3, DYNC1I2, TUBB3, PUM1, PFKL, PSMC5, CAD, PRRC2A, PUSL1, FASN, CCAR2, RAVER1, SALL2, ALDH18A1, RPS27A, AKAP8, GLI2, P4HA2, DDOST, TTC1, RPL10, NCAPG, EEF1G, ZFR, TRIM28, RANBP2, SMARCC1, ATXN2, SNRPD2, CYB5R3, NUP93, NDUFA5, TCF4, XRCC5, WDR5, NOP58, SCAF11, XRCC6, FADS2, STRN3, CEP131, TNS1, CDC5L, ARHGEF17, BCAS2, FOXK1, VDAC1, CTNNB1, TJP1, CDC42EP1, FNDC3B, RBFOX2, SYNE2, PFKP, ARID1A, HNRNPK, AHCTF1, UBXN4, CHD4, DDX46, FLNA, MLEC, COPA, PSMC3, SF3B1, DHX15, CLTC, RALY, DDX21, VIM, EIF4G1, MEF2D, HSPA8, MCM7, KIAA1671, MYH9, DNAJC10, RPLP0, TUBB2B, SPTBN1, SUPT16H, GATAD2B, NOP10, ATXN2L, LRRC59, XRN2, PSMC2, PYCR1, ESYT1, CTPS1

Column: 41467_2026_77830_MOESM5_ESM.xlsx-CHIKV-Kim_et_al_2020_VIR-Clasp_U2OS_486
Genes (479): LMNA, ARFGAP3, PHLDB2, DDX21, SMARCA1, SYNPO, DHX36, ZFR, KIF5B, RBM15, THOC2, COL4A2, DHX16, TOP2A, KDM1A, VDAC2, CHD4, RPS16, SSRP1, HNRNPLL, NOP14, PARP1, ZDHHC5, MYADM, PDCD11, COPA, TJP1, FBL, MYO1B, ARAP1, NCAPD2, VIRMA, CAP1, GSN, FLNA, BMS1, RAB21, YARS1, EHBP1L1, RRP12, ANXA2, CNOT12, FXR1, NPLOC4, FRYL, VASP, MBOAT7, ELOVL5, EPB41L2, ARHGAP29, BUB3, BUD13, EIF2AK2, TARDBP, SMARCA2, SAP130, RPL13, RBM12, NAT10, CEP170, LARS1, LTN1, CLTC, EFL1, ENO1, WDR36, ARPC1A, AHCTF1, RACK1, PRPF3, WFS1, ASNS, UGDH, PKM, GCN1, TPX2, MOGS, APEH, MYO1D, PALM2AKAP2, RCC1, DHX15, SNRPD1, WDR33, ATP2A2, ARCN1, HNRNPL, HSPA8, NUP210, SLC2A1, ATIC, LDHB, DDX3X, EIF5B, UPF1, HNRNPA1, WDR1, UGGT1, KIF23, HSP90AB1, WDR13, FASN, SEC24B, LDHA, RAB2A, ARL1, MSH6, JUP, ALDOA, FLNC, RBM12B, USP7, PPP1R10, RPL27A, UTP15, MVP, TOMM40, EEF2, CAD, DCAF13, TJP2, XRCC6, RPS24, SEPTIN9, CCAR1, XRN1, CPSF1, WASHC2C, NEDD1, AFF4, GALNT2, ACO1, STT3A, NUCLEOLIN, EXOSC10, TBC1D1, DDOST, HADHA, STT3B, POP1, MIDEAS, GPHN, AHNAK, RCC2, MED1, PLRG1, TRIM25, RPL6, CMTR1, SIN3A, SEC31A, LUZP1, TUFM, EPRS1, ADD3, SLTM, DHX29, CDC20, RELA, SLC3A2, ADNP, XRN2, HDLBP, CHORDC1, BOP1, EZR, TKT, WDR3, ANKRD17, HECTD1, RPN1, PRKDC, RMP64, SF3B3, FLNB, PHLDB1, PAICS, DHX30, AFDN, TECR, MAP1A, OSBPL9, THRAP3, VCP, MCM5, IARS1, PFN1, BMP2K, ELOVL1, SEC16A, FLII, HEATR1, CDC73, MCM7, PLCG1, OSBPL8, COPB2, TFRC, RPL4, PALLD, LMF2, SHROOM3, PARD3, MAP4, AHSA1, AP2B1, POLR2B, RRP9, PDLIM7, PPAT, FSCN1, HACD3, ACOT9, ANLN, WDR75, LMNB1, SUPT16H, CAMSAP1, PLEKHG3, ABCB7, MOV10, LPCAT3, PABPC4, XRCC5, RPS8, WASHC2A, GDI2, ABLIM1, GART, GOLT1B, TARS1, SLC7A5, RBM33, DDX54, EIF2A, CNOT1, DDX42, ESYT2, NUP98, PFKL, RPS6, MTREX, RPA1, PDLIM5, RBM27, AP2M1, RIF1, RER1, MICAL2, MTOR, HNRNPU, CCNT1, EEF1G, PGK1, EIF4G3, CLPTM1L, DDX46, MYH14, HK1, SRPRA, RECQL, STAT3, ACLY, FN1, RPS23, COL12A1, PLCD3, ECPAS, RPL22, DDX27, NCOR2, TOP2B, DIS3, PRPF8, ARL6IP5, NUP188, SMTN, KIAA1217, GAPDH, SLC25A5, MACF1, PAFAH1B1, ARFGAP2, RPL11, SNRNP200, RPS7, UBA2, ZC3H11A, SLC25A3, USP5, SH3PXD2B, YKT6, CPNE3, KIDINS220, PSMD1, DHX38, DARS1, RBM34, UGP2, COPG1, SMARCA4, ARID1B, MKI67, VARS1, YTHDF2, SND1, NOP2, NUMA1, TBL3, COPB1, LARP1, UTP4, RBM28, CKAP5, SMU1, AAK1, RFC1, DCP1B, RAB11FIP5, ATXN2L, HSD17B4, NOL6, NGLY1, SLC25A6, IFI16, HCFC1, RPL15, EIF3A, DDX31, PDPR, SRRM2, GTF3C3, UBA6, COL1A1, GANAB, SMC2, UTP20, PHACTR4, PRRC2C, LIMCH1, S100A9, RBM26, POLD1, TGM2, SMCHD1, SURF4, KIF13A, POLR2A, NSF, MTHFD1, GHITM, TNS1, DCD, MYH9, NOL10, EPB41L3, SIPA1, DYNC1I2, MCM3, PIGK, SEC23A, DNM1, APC, ADAR, ASS1, SERPINH1, DDB1, LBR, POLR1A, SEC24C, ABCE1, ESYT1, TSR1, NUP205, SVIL, SMC4, PREP, RRBP1, SAFB2, CNDP2, NPM1, LRPPRC, SMC1A, LMO7, TNRC6B, SCRIB, ZC3HAV1, SRRM1, ILF3, PFAS, TPR, FERMT2, CDC42, PTDSS1, RPL7, NUP214, DNMT1, FTSJ3, BCLAF1, NF2, INPPL1, EIF4G1, SAMM50, PSMD3, NBN, PRDX2, RPL5, UBR4, RBM25, UBR5, TLN1, DYNC1H1, ARHGEF17, EEF1A2, IQGAP3, PPWD1, AP3B1, RSL1D1, PEPD, TM9SF4, RPL7A, KIF4A, EIF3G, MYH10, ABCF1, AIFM1, AQR, PLAA, YTHDF3, NUP155, MSN, RPL18A, QSER1, MYO1C, AHNAK2, YLPM1, MYBBP1A, NEMF, MYO6, DDX1, RPL13A, PLEC, MAT2A, PBRM1, LIMA1, INTS12, PTK2, MDC1, PTBP1, UBA1, RAB10, INF2, G6PD, HNRNPA3, DHX9, DNAJC11, USP10, PRDX6, RPL3, HNRNPA2B1, IQGAP1, ACOT7, GGCT, TCOF1, NONO, KIAA1671, GSE1, KIF3B, NNT, EMC1, FOXK2, MTHFD1L, UBAP2L, PRP4K, HUWE1, LMAN1, DST, NOLC1, RAN

Column: 41467_2026_77830_MOESM5_ESM.xlsx-CHIKV-Gebhart_et_al_2020_CLAMP_HEK293_262
Genes (260): PFAS, IGF2R, KCTD12, PRMT5, PSMC2, EPB41L2, GART, YWHAQ, RNPEP, TXNDC5, PPP2R1A, IMPDH2, TFAM, PSMD9, CDC37, DDAH1, HIBADH, SKP1, PAXX, HSPA1A, PFN2, DUT, CDC42, SNRPF, ZNF428, NPEPPS, NFU1, PFDN2, TPP2, PEX19, PDCD5, COMT, STIP1, NAP1L4, PBDC1, TFG, HNRNPA2B1, TPD52L2, AKR1B1, B2M, PDIA4, SHMT2, PCBD1, NACA, PRDX6, PGRMC1, PAIP2B, SSB, TUBB6, TIMM8A, PDLIM1, FAH, ADRM1, PRKAR2A, C1QBP, AIFM1, FKBP1A, TIPIN, HDDC2, SLC25A5, UQCRC1, NDUFAB1, LRRFIP2, ALDH1B1, FKBP10, PARP1, HINT1, MYL12B, SGTA, TRAP1, HNRNPAB, IDH3A, VDAC2, PSMA7, MAP4, TAF10, MARCKSL1, SNRPD1, YBX1, CLTA, EDF1, PPP1R14B, ARL2BP, SLC25A11, DCTPP1, KPNB1, MTHFD1, MDH2, RAD23A, EIF2S3, CHCHD4, UBQLN2, ATP5F1B, TUBB4B, PPM1G, TBC1D10B, PHPT1, BLVRA, MARCKS, PSMB5, ADI1, SSBP1, NUDCD2, CLNS1A, BPNT1, SETD7, PRDX3, ATP1A1, MCM2, NENF, PCNP, TCP1, NPM1, CCT7, CTSB, CMPK1, ATP5PD, STX7, HNRNPK, NDUFV1, ALDH2, ACAT1, CLIC1, HADHB, GON7, ISCA2, RAD23B, PCNA, PSMC3, FLNA, RGS10, CYCS, ANP32A, TIMM13, LGALS1, TPM4, PMPCA, RBM8A, XRCC6, ASRGL1, PFDN5, PSMB2, PCBP2, HSPA9, AK2, MCM3, RAN, PEA15, CNBP, HLA-B, ISYNA1, PSMB6, ACLY, H1-4, PRKCSH, YWHAZ, DLD, GRPEL1, HCFC1, CBX3, PSMB3, OAT, TIMM8B, ATP5F1D, HNRNPM, SUB1, RPS21, CKB, ST13, PCMT1, SFPQ, HSPH1, PSMB7, BOLA2, STUB1, ATP2A2, CCT2, PPP1R2, SH3GL1, UCHL3, LZIC, TUBB2A, ATP5PO, AHCY, TARS1, JPT2, PSMA5, FKBP4, DBNL, CALM1, SLC25A3, GGH, FSCN1, EPB41L3, COA7, SNRPD3, COX5A, PSMA4, ALDH9A1, AAMP, PIN1, S100A11, MAT2A, TBCB, PAFAH1B3, EIF1AY, PHGDH, UBQLN4, SAE1, YWHAB, SOD2, HNRNPA1, PSMA2, SOD1, RPIA, ECHS1, NUCLEOLIN, TUFM, KIF5B, STRAP, GEMIN6, NUDC, RPL29, ADSS2, COX17, NCAM1, PSMA1, UQCRC2, POLR2H, PSMA6, LAP3, SDHA, HSPE1, CAPNS1, PFDN1, EIF4H, PSMB4, USP14, YWHAG, COPRS, COA4, NDRG1, LETM1, PCBP1, H1-2, PGK1, VCP, HSD17B4, SYAP1, PPA1, DNASE2, UBXN7, ALDOA, DHX9, RBM3, IARS2, SRI, PMPCB, CUEDC2, AKAP12

Column: 41467_2026_77830_MOESM5_ESM.xlsx-CHIKV-CHIKV_MFP_vs_Kim_et_al_2020_Common_hits_79
Genes (77): HSPA8, DHX9, ESYT1, TLN1, LRPPRC, CLTC, KIAA1671, RRBP1, ADAR, FLNA, SCRIB, ZFR, DYNC1I2, WDR33, XRCC6, MDC1, CHD4, DDX3X, RBM25, MOGS, YLPM1, XRCC5, HNRNPU, AHCTF1, DDOST, PPP1R10, SUPT16H, TNS1, PDCD11, EEF1G, TOP2B, SMARCA4, CAD, AP2M1, EIF4G1, NUP98, HADHA, TJP1, SLC25A5, PLEC, ARHGEF17, NCOR2, PFKL, SEC31A, FLNC, ATXN2L, MKI67, PSMD1, DDX21, MCM7, RAB10, DHX15, ARID1B, SLTM, SMC1A, FLNB, FBL, DDX46, RPS24, MYH9, RPN1, EIF3A, PRRC2C, BUB3, COPB1, UBAP2L, LMNB1, COPA, HSD17B4, TNRC6B, POLR2A, FASN, VDAC2, MCM5, SLC25A3, XRN2, EPB41L2

Column: 41467_2026_77830_MOESM5_ESM.xlsx-CHIKV-CHIKV_MFP_vs_Gebhart_et_al_2020_Common_hits_26
Genes (25): EPB41L2, IDH3A, PHGDH, HNRNPM, PSMC3, TUBB2A, PSMC2, TFG, NUDC, SLC25A3, XRCC6, CBX3, HSD17B4, PGRMC1, FLNA, DHX9, SLC25A5, TUBB6, VDAC2, HADHB, TPD52L2, TUBB4B, KPNB1, HNRNPK, CLTA

Column: 41467_2026_77830_MOESM5_ESM.xlsx-CHIKV-Kim_et_al_2020_vs_Gebhart_et_al_2020_Common_hits_35
Genes (35): XRCC6, GART, ATP2A2, MAP4, SLC25A3, FLNA, HNRNPA1, KIF5B, HNRNPA2B1, ALDOA, HSD17B4, RAN, MTHFD1, EPB41L3, MAT2A, ACLY, TUFM, PARP1, VCP, PFAS, SLC25A5, SNRPD1, DHX9, MCM3, TARS1, NPM1, PGK1, VDAC2, AIFM1, FSCN1, HCFC1, NUCLEOLIN, EPB41L2, CDC42, PRDX6

Column: 41467_2026_77830_MOESM5_ESM.xlsx-CHIKV-CHIKV-MFP_vs_Kim_et_al_2020_vs_Gebhart_et_al_2020_Common_hits_9
Genes (8): FLNA, XRCC6, VDAC2, DHX9, EPB41L2, SLC25A3, SLC25A5, HSD17B4

Column: 41467_2026_77830_MOESM15_ESM.xlsx-Figure_5-Unnamed_21
Genes (382): DECR1, SEPTIN9, PHB2, COPA, PDIA6, HNRNPM, CHD4, UBAP2, IKBIP, PCF11, RTCB, P3H3, FOXK1, SHH, FASN, GATAD2B, TCF4, THAP5, ERLIN1, YLPM1, SON, SLC25A3, DNAJA3, MTHFD2, PFKL, MKI67, DDX46, HBA1, TPD52L2, PNN, MCCC2, CTNNB1, PFKP, ZNF45, ESYT1, HNRNPU, MCM7, RAB11B, TOP2B, HSP90AB1, RPS10, PML, POGZ, VAT1, YAP1, SF3B1, TJP1, THRAP3, NNT, PABPC4, ADAR, EEF1D, ABLIM1, WWTR1, CKAP4, VIM, MCM4, PHF3, TRIM28, HSPA9, HNRNPA0, RUVBL1, H2AC4, XRCC6, SF1, CENPT, TUBB2B, RPS9, ATP5F1C, CRTC2, HAUS4, CAVIN1, DNAJC10, LMNB2, HSPA8, SMARCC1, TRRAP, NRAS, EDC4, CTBP2, ARID1A, EZHIP, DLG1, KHSRP, EIF3A, PUM1, TUBB2A, RHOC, ATXN2, ADH4, SEC31A, WDR87, WDR33, SLC25A5, TUBB4B, SNRPD2, RERE, ARID2, RBM25, SNRPD3, ZNF638, LOXL4, CEP131, NIPSNAP2, PHB1, ARHGAP36, TAF15, BCAS2, GPC1, NUP214, ALDH18A1, NUP153, RPL27A, TTC1, SORBS1, PRRC2C, SEC16A, XPO1, TUBB8, ZNF326, NOL6, MCM5, HSP90B1, TUBB, FUBP3, KPNB1, KRT18, RAN, MRPL43, NIPSNAP1, PALLD, LGALS3BP, RPRD2, NUP85, SMC1A, PSMD1, EPB41L2, HNRNPUL1, ILF2, WAC, PSMD2, RRBP1, GNAS, NCKAP5, KTN1, RHOA, RBM4, P4HA2, RPL38, DHX9, HSPA5, CYB5R3, MAGED2, SAFB, SND1, ATXN2L, SCRIB, CSTF1, H4C1, CANX, PCCB, KRT75, NDUFS8, P4HA1, PSMC3, RALY, RPL13, ATP5F1A, DCTN1, SYNE2, BCL9L, ARHGEF2, NUP54, RPL10, ZNF768, SIPA1L1, CTNND1, RNF40, NUDC, TGM6, FNDC3B, UBQLN4, SLIRP, AKAP8, LIG1, GIMAP8, RPL24, LSM12, MOGS, FBN2, TMX1, CREB5, KHDRBS1, HNRNPH1, DHX15, COL7A1, KRT1, RPLP0, RIOX1, H2BC12, BRK1, RARS1, NUMA1, MLEC, TUBB6, CHERP, PYCR1, ZSCAN26, PRDX1, SFPQ, CFAP36, H1-3, NUP93, PRSS3, PSMC5, DYNC1I2, COPB1, PDCD11, CDC42EP1, POTED, MCRIP1, WDR18, RUNX1, RPL21, DDX50, TUBB3, RPS29, PLEC, EIF4G1, HSD17B4, WDR5, BOP1, NES, SPTAN1, HSPA1B, FLNC, MTA2, KIAA1671, NOTCH2, LRRC59, PUSL1, MCCC1, CLTA, MTHFD1, ARHGEF17, APMAP, SCAF8, RUVBL2, ZFR, CISD3, KRT8, RPS27A, TCF12, HNRNPA2B1, CDC5L, TFG, RANBP2, FAM120A, GCDH, DPY30, CCN1, SRSF8, PC, RPS24, RNF20, BRD4, VDAC2, ZNF462, NOP58, CHRAC1, TCF20, H2BC17, SS18, SRPRB, PGAM5, SNRPB, MYEF2, RPL23, UQCRB, HADHB, GAPDH, DDX5, PSMC4, ATP5F1B, CTPS1, ACTN1, PSPC1, MCM3, RPS4X, PSMC2, PELP1, SUPT16H, DNAJA1, TPP1, RBFOX2, GPRIN3, CD44, MYH9, GANAB, AATF, IDH3A, SLTM, GLI2, RBM17, NDUFA5, AHNAK, TLN1, TOR1AIP1, TMPO, EPRS1, HADHA, SCAF11, CCAR2, CNN3, DDX17, RPS23, NCKAP1, CAMKK2, STRN3, DBR1, VAPA, HDAC2, ACTB, AP2M1, SPTBN1, SRSF5, ITGB1, UBXN4, HSPD1, CBX3, AHCTF1, TSLIG3A, MTFR1L, HGS, WBP4, PRPF19, NCOR2, XRCC5, SSRP1, BUB3, EIF4A1, ALDH1B1, TUBA3D, LMNB1, PHGDH, MDC1, TUBA1C, PLEKHA5, FKRP, SMARCC2, PPP1R13L, FLNA, ALB, SALL2, SMARCA4, DDX3X, NUFIP2, METTL21A, UBAP2L, CLPX, PPP1R10, VDAC1, UGGT1, LMO7, NOP10, UTRN, MISP, CLTC, PPHLN1, POLR2A, P4HB, FLNB, CISD2, MATR3, NUP35, RAVER1, FBL, ZMYM3, CAPRIN1, HNRNPK, XRN2, NUP98

Column: 41467_2026_77830_MOESM15_ESM.xlsx-Figure_5-Unnamed_26
Genes (385): KRT17, WBP4, LARP4, MTHFD1, FLNC, SNRPD3, RPS3, NOP58, SDF2L1, COIL, RPS4X, TOP2A, HADHB, TUBA1C, MATR3, PCBP1, DDX46, TUBB4B, CAD, PRRC2B, PML, SEC31A, SIPA1L1, CTSB, RBM39, MTHFD2, ZMYM3, HSPB8, RPS16, MKI67, RCN1, WIZ, RPL12, EEF1A1, WWTR1, IRS1, KRT18, EIF3A, NIPSNAP2, PGAM5, HSP90B1, RHOC, NLRC5, PPP1R13L, AP2M1, RPL17-C18orf32, SNRPD1, CHCHD3, RAB1A, MRPS23, CLTC, RBM4, RRBP1, VIM, PSMC2, TFG, PNN, KIAA1671, WDR18, SF1, BCLAF1, RPL10, SUPT16H, RBFOX1, CCT6A, RPLP0, NUP155, EIF4ENIF1, SLTM, TUBB6, RUVBL1, FLNB, SH2D3A, H2BC12, CHERP, DPY30, RPS3A, PLEKHA5, P3H3, TCF4, MCCC2, RPS25, PRRC2A, FNDC3B, H2AC4, XRCC6, NCOR2, YAP1, HSP90AB1, RPS11, HNRNPU, HGS, TIMM44, ARID1A, RPL38, H4C1, BCAS2, TUBB3, LMNA, NOTCH2, SF3B2, TUBB2A, MCM4, HSD17B4, TSLIG3A, PSMC5, MCM3, HSPA1B, P4HA2, STX18, CHD4, HSPA8, KRT1, SPTBN1, RPN1, CANX, PSMC3, RPS23, HSPA5, DDX3X, BAG6, HADHA, RNPS1, CAPRIN1, H2BC17, DNAJA1, TJP1, ATP5F1C, SERPINH1, AKAP8, PRSS3, GIGYF2, PRKCSH, RPL13, NUP93, ATP5F1A, RPS14, SPTAN1, RPN2, PELP1, HSPG2, CSTF1, RPS10, LMAN1, SF3A3, PSMC4, LMO7, KRT8, PPHLN1, DECR1, CKAP4, ITGA3, NUP214, ASPH, CTNND1, PALLD, SNRNP200, MLEC, KRT10, ERLIN1, FBL, MRPS7, SYNPO, STRN3, HSP90AA1, HSPB1, MCCC1, GPC1, ZNF326, CYB5R3, RIOX1, ARID2, CTNNB1, AHNAK, ALCAM, HNRNPC, CTBP2, MYH9, SMARCC2, SYNE2, RPS24, NUP153, DNAJC10, TRRAP, TPM1, RAE1, NUP205, EIF4A1, BRD4, TRAP1, SNRPD2, H3C1, MYH13, PSMD1, MCM6, HNRNPL, SAFB, PSMC6, UBAP2L, NPM1, RAVER1, TUBB2B, ABLIM1, ATP5F1B, PHGDH, PGRMC1, EDC4, TRIM28, RPS27L, ANXA2, SEC22B, P4HB, PC, CD44, ZNF638, XPO1, ALDH18A1, DDX5, SF3B1, GAPDH, PHB2, ACOT9, EIF4G1, NUP35, TFRC, DDX17, RPL11, THRAP3, SRRM2, GNAS, TNRC6B, HNRNPA2B1, CREB5, FAM120A, TUBA3D, NONO, ATXN2L, HNRNPUL1, EZHIP, ESYT1, TOR1AIP1, EWSR1, PLEC, NXF1, ACTN1, MAGED2, TMX1, EPB41L2, POLR2B, KRT75, RAN, UBXN4, MOGS, DHRS2, PABPC1, RPL21, EEF1G, PSPC1, PCCA, KRT9, SH2D3C, DHX9, RBM15B, RANBP2, CLTA, AATF, NIPBL, KHSRP, PYCR1, MTA2, HNRNPF, RAB10, ZSCAN26, ATP5ME, DHX15, PKM, IDH3A, TUFM, SMARCA4, RPL24, P4HA1, ILF2, GANAB, ARID1B, ACTB, NUP54, XRCC5, VDAC2, PSMD2, FOXK1, PLIN3, HNRNPA0, SMARCA2, PHB1, UQCRC1, POGZ, EEF1D, RBMS3, ITGB1, RPL26, HNRNPK, RALY, CBX3, BOP1, PABPC4, CDC5L, KHDRBS1, GCDH, RNF20, ALB, RAD21, SCRIB, ATN1, LMNB2, HTRA2, HRNR, COPA, KTN1, MISP, LRPPRC, TUBB, SMC1A, KPNB1, SFPQ, CTPS1, VDAC1, XRN2, H2AZ1, TNS1, EPB41L3, TLN1, CLPX, RPL27A, HDAC2, SON, SFXN1, SLC25A5, ZFR, RUVBL2, RAB11B, EPRS1, HSPA9, YLPM1, RPS27A, CAVIN1, PDIA6, HYOU1, KRT5, NUDC, MCM7, MRPL37, RPS29, DDX39B, RPL23, OCIAD2, NUP188, FASN, H1-3, NUP98, NIPSNAP1, FUBP3, TMPO, LRRC59, RPS13, HNRNPH1, NES, NUMA1, FLNA, HNRNPM, DDX21, PRPF19, ATP5PD, HNRNPH3, RBM14, LMNB1, RPS18, RTCB, UGGT1, KPNA2, ADAR, PDCD11, UBQLN4, MRC2, NRAS, TPP1

Column: 41467_2026_77830_MOESM15_ESM.xlsx-Figure_7-Unnamed_1; 41467_2026_77830_MOESM15_ESM.xlsx-Figure_7-Unnamed_7
Genes (13): TJP2, PABPC1, YTHDF1, PLEC, FXR1, BRD4, PUM2, CTNND1, ARID3A, RBM47, PACSIN2, EIF4G1, SFPQ

Column: 41467_2026_77830_MOESM15_ESM.xlsx-Figure_7-Unnamed_19; 41467_2026_77830_MOESM15_ESM.xlsx-Figure_7-Unnamed_25
Genes (11): DDX21, FASN, DDX5, TMPO, FXR1, SFPQ, COPA, BRD4, EIF4G1, TUBB3, PLEC
